Paper: PMC8854495
Source: Rummagene, which extracts columns of genes from supplementary tables. Genes are given as human symbols even where the study used another organism, and not in the table's order.

Column: fphar-13-812587.nxml--Target
Caption: targets. Finally, nine key targets were identified. The specific target information is shown in **Table 4**  The key targets of KFXYS in the treatment of CPIDNOS3NOS2ARG1MAOAODC1G6PDGSTM1GSTP1GSR
Genes (9): GSTP1, NOS2, GSTM1, G6PD, NOS3, ODC1, GSR, ARG1, MAOA

Column: DataSheet1.docx-6-Peak
Caption: Click here for additional data file
Genes (5): CYRIB, KRT32, KRT34, KRT37, KRT36
